Paper: PMC4750486
Gene lists read by software from the paper's tables and supplementary files (Rummagene). Names were converted to human gene symbols, whatever the organism studied; row order is not kept.

Column: v1.xml-Table_3-Gene_name
Genes (22): SLC22A14, SLC22A3, SLC22A13, SLC22A23, SLC22A10, SLC22A16, SLC22A25, SLC22A12, SLC22A7, SLC22A11, SLC22A6, SLC22A9, SLC22A17, SLC22A31, SLC22A1, SLC22A5, SLC22A8, SLC22A24, SLC22A2, SLC67A1, SLC22A4, SLC22A15
